Gene lists read by software from the paper's tables and supplementary files (Rummagene). Names were converted to human gene symbols, whatever the organism studied; row order is not kept.

Genes (102): ABCB9 ADAMTSL3 AMBRA1 ANKRD44 ARL6IP4 AS3MT ASPHD1 ATPAF2 C2orf69 CACNA1C CACNB2 CCDC39 CHRM4 CLCN3 CNNM2 CNTN4 CREB3L1 CUL3 DGKI DGKZ DNAJC19 DOC2A DPYD DRD2 FANCL FES FHIT FURIN FXR1 GATAD2A GID4 GIGYF2 GLT8D1 GLYCTK GNL3 HARBI1 HIRIP3 HSPD1 HSPE1 HSPE1-MOB4 IMMP2L INO80E ITIH4 KCTD13 KLC1 KMT2E KMT5A L3MBTL2 LRP1 MAD1L1 MDK MPHOSPH9 MSL2 MTRFR MUSTN1 NDUFA13 NGEF NMB NT5C2 OGFOD2 PBRM1 PCCB PITPNM2 PJA1 PLCL1 PLEKHO1 PPP1R13B PPP1R16B PTPRF R3HDM2 RERE RGS6 RILPL2 SEC11A SF3B1 SFMBT1 SLC39A8 SMG6 SNAP91 SNX19 SPATS2L SRPK2 STAG1 STIMATE STIMATE-MUSTN1 SUFU TAOK2 TCF4 TMEM219 TRANK1 TSNARE1 TSSK6 TYW5 VPS45 VRK2 WBP1L WDR73 WDR82 YJEFN3 ZNF592 ZSCAN2 ZSWIM6
Column: Table_2.xlsx-Summary_table-Supplemental_Table_S2_Causal_genes_identified_for_SCZ; Table_2.xlsx-FUMA-Causal_genes_identified_for_SCZ_by_FUMA
Caption: positional mapping in FUMA, and 110 causal genes associated with SCZ was identified ( **Supplementary Table S2**)  Click here for additional data file

Genes (146): ABCB9 ACTR5 ADAM15 ALG12 ALMS1 ANKRD45 ANKS3 ARC ARL3 ARL6IP4 AS3MT B9D1 BAG5 BLOC1S2 BORCS7 BTBD1 BUB1B C2orf69 CACNA1C CDIP1 CDK2AP1 CENPM CEP170 CLP1 COA8 CORO7 CPEB1 CRELD2 CTSS CUL3 CYP2D6 DDHD2 DDX17 DIRAS1 DNASE1L1 DPYD DRC3 DRG2 DSTYK ECM1 ELAC2 EP300 FAM50A FES FOXN2 FTCDNL1 GATAD2A GDPD3 GIGYF1 GLT8D1 GLYCTK GMIP GNL3 GOLGA6L10 HMOX2 IGSF9B IMMP2L INO80E IQCB1 IRF3 ITIH4 JRK KCNG2 KDELR1 KLC1 KMT5A LCAT LPAR2 LSAMP MAPK3 MBTPS2 MED30 MEGF6 MRM2 MRPS21 MUSTN1 NAGA NAT8 NDUFAF2 NLGN4X NMB NMRAL1 NT5C2 NT5DC2 PACSIN3 PBX4 PCCB PCDHA10 PCDHA4 PCDHA7 PCDHA8 PCNX1 PEMT PHACTR3 PHETA2 PITPNM2 PLCL1 PLPP5 POC1A PPM1M PRMT7 PRR12 PRSS51 PSMA4 PTK6 PTPA RCN1 RERE RFT1 RNF112 RORB RPL10 SAXO2 SDCCAG8 SETD6 SF3B1 SFMBT1 SH3RF1 SLC9C2 SLITRK5 SMDT1 SMG6 SNX19 SREBF1 SRPK2 SRR STIMATE TBC1D15 TBX6 THOC7 THUMPD2 TLK1 TM6SF2 TMTC1 TOM1L2 TSNAXIP1 TSSK6 TYW5 UBE2O VPS29 VSIG2 WBP2NL XRCC3 YPEL3 ZBED4 ZSCAN2
Column: Table_2.xlsx-Summary_table-Unnamed_1; Table_2.xlsx-Sherlock-Causal_genes_identified_for_SCZ_by_Sherlock
Caption: positional mapping in FUMA, and 110 causal genes associated with SCZ was identified ( **Supplementary Table S2**)  Click here for additional data file

Genes (39): ABCB9 ARL6IP4 ASPHD1 BAG5 CPEB1 DUS2 ENDOG FES FOXN2 FURIN GATAD2A GNL3 IRF3 ITIH4 KCNG2 KCTD13 KLC1 LYPD4 MAP7D1 MAPK3 NAGA NMB NT5C2 NUTF2 PCCB PITPNM2 PPP2R3C PRR12 PSMA4 RERE SDCCAG8 SF3B1 SMDT1 SNX19 SP4 SREBF1 THOC7 ZDHHC5 ZNF823
Column: Table_2.xlsx-Summary_table-Unnamed_2
Caption: positional mapping in FUMA, and 110 causal genes associated with SCZ was identified ( **Supplementary Table S2**)  Click here for additional data file

Genes (234): ABCB9 ACTR5 ACY1 ADAM10 ADAM20 ADAMTS8 ALDOA ALMS1 ANKRD42 APOBEC3D ARL6IP4 AS3MT ASPHD1 ATG13 ATPAF2 ATXN7 B3GAT1 BAG5 BCL11A BORCS7 BRD8 C16orf96 C1orf56 C2orf69 CACNA1C CACNA1D CACNA1I CACNA2D4 CADPS CCDC134 CCDC39 CDC25C CDK2AP1 CELF1 CETN3 CKB CLCN3 CLDN25 CLP1 CNNM2 COA8 COQ10B CORO7 CPEB1 CSDC2 CSE1L CXXC5 CYP46A1 DBF4 DEPDC1B DESI1 DNAH1 DNAH10 DNAJA3 DPYD DRC3 DRG2 EFNA1 EFNA3 ELMO3 ELOVL7 ELP5 ENSA ERCC8 EXOC3L4 FAM114A2 FAM124B FAM178B FAM53C FCGR1A FCGRT FES FSD2 FURIN GATAD2A GDPD3 GLB1L3 GLT8D1 GLYCTK GMIP GNL3 GPN3 GPR62 GRAP2 GRIA1 GRM2 GSDME H2AC18 HARS2 HCN1 HIRIP3 IFNE IGSF9B IMMP2L INAVA INO80E ITIH3 ITIH4 KCNG2 KCNK7 KCNV1 KCTD13 KMT5A LAPTM5 LPAR2 LRRN3 MAD1L1 MAPK3 MARS2 MDK MGAT3 MLH1 MOB4 MPHOSPH9 MRM2 MTRFR MZB1 NAGA NDUFA2 NEK4 NES NFKB2 NGEF NGF NKX2-2 NMB NOLC1 NT5C2 NT5DC2 NUP210L OGFOD2 OR8G5 PBRM1 PBXIP1 PCCB PCDHA1 PCDHA11 PCDHA2 PCDHA3 PCDHA4 PGAP1 PHETA2 PHF7 PIAS2 PLCL1 PLCL2 POC1A PPM1M PPP1R13B PPP1R16B PPP1R3B PRKCD PRORP PRPF3 PRR12 PRRG2 PRSS35 PSMD6 PTN RBBP5 RCN3 RCOR1 RERE RFTN2 RGS6 RILPL2 RIPPLY2 RNF38 RPL3 SATB2 SEMA4B SETD6 SF3B1 SFR1 SFXN2 SGSM3 SH3PXD2A SLC23A1 SLC25A17 SLC4A9 SLC66A2 SLC9C2 SLK SMDT1 SNAP91 SNORC SNU13 SNX19 SP4 SRA1 SREBF1 SREBF2 ST3GAL3 STAB1 STARD7 STIMATE SUGP1 TANK TAOK2 TBC1D2B TBX4 TH THOC7 TKT TLR9 TMEM81 TMTC1 TNFAIP2 TNFRSF13B TNFRSF13C TOM1L2 TRAF3 TRAPPC2L TRAPPC3 TSKS TSSK6 TWF2 UBXN2B VRK2 WBP1L WDR55 WDR82 XRCC3 YPEL3 ZC3H7B ZCCHC7 ZDHHC5 ZFYVE21 ZNF319 ZNF688 ZNF689 ZNF703 ZNF764 ZNF804A
Column: Table_2.xlsx-Summary_table-Unnamed_3; Table_2.xlsx-UTMOST-Causal_genes_identified_for_SCZ_by_UTMOST
Caption: positional mapping in FUMA, and 110 causal genes associated with SCZ was identified ( **Supplementary Table S2**)  Click here for additional data file

Genes (84): ABCB9 ACP2 ARL6IP4 ARPC3 BAHD1 BUB1B C1orf50 CALHM1 CARD11 CCDC39 CEP170 CFAP58 CIB2 CLCN3 CNNM2 CYP11B1 DNAJC19 DOC2A DRC3 DRG2 DUS2 EIF2AK4 ELOVL7 EMB ERMAP FAM216A FAM227A FAM53C FNDC10 FURIN GATAD2A GNL3 GPER1 GPN3 GSTO1 IGSF9B IMMP2L INO80E ITIH3 JRK L3MBTL2 LYSMD3 MAPK3 MCHR1 MGAT3 MMP16 MRM2 MSL2 NAGA NFAM1 NFRKB NRIP2 NT5C2 OGFOD2 PCCB PCNX1 PITPNM2 POLR3H PPP1R16B PRSS35 PSMA4 PSMC3 PTK6 REEP2 SDCCAG8 SLC12A4 SLC39A8 SLC45A1 SMARCC2 SNAP91 SNX19 SPMIP3 SREBF1 SRP14 THOC7 TLCD3B TM6SF2 TOM1L2 TRANK1 TVP23A VPS29 ZCCHC17 ZGPAT ZNF564
Column: Table_2.xlsx-Summary_table-Unnamed_4; Table_2.xlsx-FOCUS-Unnamed_1
Caption: positional mapping in FUMA, and 110 causal genes associated with SCZ was identified ( **Supplementary Table S2**)  Click here for additional data file

Genes (105): ABCB9 ADGRV1 AKAP10 AKAP6 AKT3 AMBRA1 ANKRD44 AP3B2 ASPHD1 ATP2A2 ATXN7 BCL11B BNIP3L BRINP2 C11orf87 CACNA1I CACNB2 CALHM2 CHRM4 CLCN3 CNTN4 CORO7 CSMD1 DGKI DGKZ DMTF1 DOC2A DRD2 EGR1 ELAPOR2 EMX1 EP300 FUT9 GPM6A GRAMD1B GRIA1 GRIN2A GRM3 HCN1 IGSF9B INA INO80E JMJD1C KCNB1 KCNV1 KCTD13 KDM4A KMT2E KMT5A LRRN3 LUZP2 MAGI2 MAPK3 MBD5 MMP16 MSL2 MSRA NCAN NEK1 NGEF NPAS3 NRGN NSD3 PBRM1 PCDHA10 PCDHA3 PCDHA5 PCDHAC2 PHF3 PITPNM2 PLCB2 PLCH2 PLCL1 POLG PPP1R13B PPP1R16B PPP2R2A PTP4A1 R3HDM2 RAI1 REEP2 RGS6 RIMS1 RPRD2 SATB2 SEPTIN3 SLC35G2 SLC45A1 SNAP91 SPECC1 SRPK2 ST3GAL3 STAG1 TAOK2 TBC1D5 TCF4 TLCD3B TOM1L2 TRANK1 YPEL3 YPEL4 ZC3H7B ZDHHC2 ZNF536 ZNF804A
Column: Table_2.xlsx-Summary_table-Unnamed_5
Caption: positional mapping in FUMA, and 110 causal genes associated with SCZ was identified ( **Supplementary Table S2**)  Click here for additional data file

Genes (38): ABCB9 ARL6IP4 ASPHD1 BAG5 CPEB1 DUS2 ENDOG FES FOXN2 FURIN GATAD2A GNL3 IRF3 ITIH4 KCNG2 KCTD13 KLC1 MAP7D1 MAPK3 NAGA NMB NT5C2 NUTF2 PCCB PITPNM2 PPP2R3C PRR12 PSMA4 RERE SDCCAG8 SF3B1 SMDT1 SNX19 SP4 SREBF1 THOC7 ZDHHC5 ZNF823
Column: Table_2.xlsx-SMR-Causal_genes_identified_for_SCZ_by_SMR
Caption: positional mapping in FUMA, and 110 causal genes associated with SCZ was identified ( **Supplementary Table S2**)  Click here for additional data file

Genes (83): ABCB9 ACP2 ARL6IP4 ARPC3 BAHD1 BUB1B C1orf50 CALHM1 CARD11 CEP170 CFAP58 CIB2 CLCN3 CNNM2 CYP11B1 DNAJC19 DOC2A DRC3 DRG2 DUS2 EIF2AK4 ELOVL7 EMB ERMAP FAM216A FAM227A FAM53C FNDC10 FURIN GATAD2A GNL3 GPER1 GPN3 GSTO1 IGSF9B IMMP2L INO80E ITIH3 JRK L3MBTL2 LYSMD3 MAPK3 MCHR1 MGAT3 MMP16 MRM2 MSL2 NAGA NFAM1 NFRKB NRIP2 NT5C2 OGFOD2 PCCB PCNX1 PITPNM2 POLR3H PPP1R16B PRSS35 PSMA4 PSMC3 PTK6 REEP2 SDCCAG8 SLC12A4 SLC39A8 SLC45A1 SMARCC2 SNAP91 SNX19 SPMIP3 SREBF1 SRP14 THOC7 TLCD3B TM6SF2 TOM1L2 TRANK1 TVP23A VPS29 ZCCHC17 ZGPAT ZNF564
Column: Table_2.xlsx-FOCUS-Causal_genes_identified_for_SCZ_by_FOCUS
Caption: positional mapping in FUMA, and 110 causal genes associated with SCZ was identified ( **Supplementary Table S2**)  Click here for additional data file

Genes (57): ABCA1 ABCG5 ABCG8 ALDH1A2 ANKDD1B ANKRD31 APOB ATG4C BCAM BUD13 C12orf43 CBLC CCDC121 CELSR2 CERT1 CYP7A1 DOCK7 FADS1 FADS2 FEN1 FGF21 FNDC4 FRK FUT1 FUT2 GCKR GPN1 HMGCR HNF1A HNF4A IFT172 IZUMO1 LDAH MACO1 MAMSTR MYBPHL MYRF NCAN NSMAF PAFAH1B2 PLCG1 POC5 POLK PSMA5 PSRC1 SDCBP SIK3 SORT1 SPATA31H1 SPTY2D1 ST3GAL4 TMEM258 TOP1 UBXN2B USP1 ZHX3 ZNF512
Column: Table_8.xlsx-Summary_table-Supplemental_Table_S8_Causal_genes_identified_for_TC; Table_8.xlsx-FUMA-Causal_genes_identified_for_TC_by_FUMA
Caption: Click here for additional data file

Genes (102): ABO ALDH1A2 ALDH2 AMIGO1 ANGPTL3 ANKDD1B APOB ATP13A1 ATXN7L2 BSND BUD13 C12orf43 CAND2 CARD8 CCDC116 CEACAM19 CELSR2 CETP CHLSN CPNE1 CYP7A1 DDX56 DHODH DIPK1A DNAH11 DNAJC13 DOCK7 EFCAB13 ELAPOR1 EVI5 FADS1 FADS2 FADS3 FRK FUT1 GATAD2A GEMIN7 GPR146 GRINA GSTM2 GSTM4 HAPLN4 HAVCR1 HP IGSF23 ILRUN IZUMO1 KANK2 KHNYN KRTCAP3 LIPC LPA LPAR2 LPIN3 MAU2 MCM6 MKRN2 NECTIN2 NPC1L1 NPEPPS NPHP3 NRBP1 NT5DC1 NYNRIN OASL PARP10 PCSK9 PKD1L3 PLEC PLEKHH2 POC5 POMT1 PSMA5 PSRC1 PVR RHCE RHD RPAP2 SIDT2 SLC22A1 SLC22A3 SLC44A2 SMARCA4 SORT1 SPC24 SPTY2D1 ST3GAL4 SYPL2 TAGLN TBKBP1 TDRD15 TM2D3 TM6SF2 TMEM163 TMEM258 TMEM50A TSSK6 TTC39B UBASH3B UBE2L3 USP24 ZFAND2A
Column: Table_8.xlsx-Summary_table-Unnamed_1; Table_8.xlsx-Sherlock-Causal_genes_identified_for_TC_by_Sherlock
Caption: Click here for additional data file

Genes (17): ANKDD1B ATP13A1 BSND DNAH11 DOCK7 EFCAB13 GPR146 GRINA LYPD4 MAFB MRPL33 NSMAF PCSK9 PLEC PSRC1 ST3GAL4 UBASH3B
Column: Table_8.xlsx-Summary_table-Unnamed_2
Caption: Click here for additional data file

Genes (155): ABCA1 ACAD10 ADGRG5 AEBP1 ALDH1A2 ALDH2 AMIGO1 ANGPTL3 ANKDD1B ANKRD31 APOE ATG4C ATG4D ATXN2 ATXN7L2 B3GAT3 BRAP BSCL2 C1orf146 CALHM4 CEACAM16 CEACAM19 CELSR2 CENPA CETP CFAP53 CHST4 CNN1 CPNE1 CXXC1 CYB561A3 CYP7A1 DCTN4 DHODH DNAH11 DOCK7 DSE ECSIT ELAPOR1 ELAVL3 EPOR ERGIC3 FNDC7 FOXA3 FRK FSD1L FUT1 FUT2 GANAB GATAD2A GCNT4 GCOM1 GFM2 GIN1 GMIP GNAT2 GPR61 GRINA HP HPR HVCN1 IGF2R INCENP IQGAP2 KANK2 KLC3 KRTCAP3 LDLR LIPC LPIN3 MAMSTR MCM6 MEF2B MYBPHL MYZAP NAA25 NDUFA13 NECTIN2 NLRC5 NRBP1 NSMAF NT5DC1 NTN5 NUDT3 P2RX7 PARP10 PCSK9 PDE4A PGM1 PHETA1 PLA2G1B PLCG1 PLEC PLEKHG4 PNMT POC5 POLK PPM1G PPP1CC PREB PRPF38B PSRC1 PUM2 QTRT1 RASIP1 RELB RGL3 RNF214 ROM1 RPL17 S1PR2 SDCBP SETD1B SKA1 SLC44A2 SLC6A17 SMARCA4 SP4 SPC24 SPTY2D1 SQLE SRSF9 SUGP1 TAL2 TIMD4 TMED1 TMEM120B TMEM223 TMEM258 TMEM38B TMEM61 TP53INP2 TRAM2 TSPAN16 TXNL4B UBXN2B USP24 WDR47 WDR97 YIPF2 YJEFN3 ZGLP1 ZNF112 ZNF180 ZNF221 ZNF227 ZNF285 ZNF296 ZNF441 ZNF513 ZNF572 ZNF821 ZNF823 ZNF844 ZP1
Column: Table_8.xlsx-Summary_table-Unnamed_3; Table_8.xlsx-UTMOST-Causal_genes_identified_for_TC_by_UTMOST
Caption: Click here for additional data file

Genes (57): ABCG5 ABCG8 ACP5 ALDH1A2 APOB ATP13A1 ATXN1L BABAM2 C1orf146 C5orf52 CETP DNAH11 ECSIT EPOR FADS1 FUT2 HP HS1BP3 LDAH LIPC MAP3K4 MATN3 MAU2 MKRN2 MPV17 NCAN NIPSNAP3B NPC1L1 NSMAF OASL OR13C5 PAFAH1B2 PCSK9 PLEC POC5 POLK PRR15L PSRC1 RELB RHCE RSRP1 SIDT2 SIK3 SNRPD2 SPTY2D1 ST3GAL4 SWSAP1 TMEM258 TMEM50A TSEN2 TTC9C TXNL4B ZNF284 ZNF440 ZNF486 ZNF653 ZPR1
Column: Table_8.xlsx-Summary_table-Unnamed_4; Table_8.xlsx-FOCUS-Unnamed_1
Caption: Click here for additional data file

Genes (75): ABCB11 ABCG5 ABCG8 ABHD1 ALDH2 AMIGO1 AMPD2 ANGPTL3 APOA1 APOA4 APOA5 APOB APOC3 APOC4 ASGR1 ATXN2 BBS2 CPN1 CWF19L1 CYB561D1 CYP7A1 DNAH11 DOCK7 DYNC2LI1 EFHC1 ELAPOR1 ERLIN1 ESRP2 FAM162A FNDC4 FRK GCKR GFOD2 GPAM GSTM4 HAPLN4 HGFAC HP HS1BP3 KHK LCAT LCT LIPC LPA MAP3K19 MAPRE3 MKRN2 MTARC1 MTARC2 MYO5B MYRF NAT2 NKPD1 NPC1L1 NPHP3 OASL PCOLCE2 PER1 PLEKHH2 PLG POLK RASIP1 RBKS RGS12 RNF214 SDC1 SLC22A1 SLC5A6 TBKBP1 TM6SF2 TMEM116 TSNAXIP1 TXNL4B USP35 ZPR1
Column: Table_8.xlsx-Summary_table-Unnamed_5; Table_8.xlsx-DEPICT-Unnamed_5
Caption: Click here for additional data file

Genes (16): ANKDD1B ATP13A1 BSND DNAH11 DOCK7 EFCAB13 GPR146 GRINA MAFB MRPL33 NSMAF PCSK9 PLEC PSRC1 ST3GAL4 UBASH3B
Column: Table_8.xlsx-SMR-Causal_genes_identified_for_TC_by_SMR
Caption: Click here for additional data file

Genes (56): ABCG5 ABCG8 ACP5 ALDH1A2 APOB ATP13A1 ATXN1L BABAM2 C1orf146 C5orf52 CETP DNAH11 ECSIT EPOR FADS1 FUT2 HP HS1BP3 LDAH LIPC MAP3K4 MATN3 MAU2 MKRN2 MPV17 NCAN NIPSNAP3B NPC1L1 NSMAF OASL PAFAH1B2 PCSK9 PLEC POC5 POLK PRR15L PSRC1 RELB RHCE RSRP1 SIDT2 SIK3 SNRPD2 SPTY2D1 ST3GAL4 SWSAP1 TMEM258 TMEM50A TSEN2 TTC9C TXNL4B ZNF284 ZNF440 ZNF486 ZNF653 ZPR1
Column: Table_8.xlsx-FOCUS-Causal_genes_identified_for_TC_by_FOCUS
Caption: Click here for additional data file

Genes (74): ABCB11 ABCG5 ABCG8 ABHD1 ALDH2 AMIGO1 AMPD2 ANGPTL3 APOA1 APOA4 APOA5 APOB APOC3 ASGR1 ATXN2 BBS2 CPN1 CWF19L1 CYB561D1 CYP7A1 DNAH11 DOCK7 DYNC2LI1 EFHC1 ELAPOR1 ERLIN1 ESRP2 FAM162A FNDC4 FRK GCKR GFOD2 GPAM GSTM4 HAPLN4 HGFAC HP HS1BP3 KHK LCAT LCT LIPC LPA MAP3K19 MAPRE3 MKRN2 MTARC1 MTARC2 MYO5B MYRF NAT2 NKPD1 NPC1L1 NPHP3 OASL PCOLCE2 PER1 PLEKHH2 PLG POLK RASIP1 RBKS RGS12 RNF214 SDC1 SLC22A1 SLC5A6 TBKBP1 TM6SF2 TMEM116 TSNAXIP1 TXNL4B USP35 ZPR1
Column: Table_8.xlsx-DEPICT-Unnamed_4
Caption: Click here for additional data file

Genes (32): ADAMTS7 APOC1 APOE ATP2B1 CARF CDKN2A CDKN2B CELSR2 COL4A2 FAM177B GGCX HDAC9 ICA1L LDLR LIPA LPA MAT2A MIA3 MORF4L1 NBEAL1 NOS3 PHACTR1 PLPP3 PSRC1 SLC22A2 SMAD3 SPECC1L TOMM40 VAMP5 VAMP8 WDR12 ZC3HC1
Column: Table_4.xlsx-Summary_table-Supplemental_Table_S4_Causal_genes_identified_for_CAD; Table_4.xlsx-FUMA-Causal_genes_identified_for_CAD_by_FUMA
Caption: FOCUS identified 41, 73, 85, and 48 causal genes associated with CAD, respectively ( **Supplementary Table S4**)  Click here for additional data file

Genes (56): ADAMTS7 AIDA APOB ARRB2 ATP2B1 BROX BSND CARF CCDC97 CELSR2 DENND5A ESYT3 FAM117B FAM177B FES GGCX GUCY1A1 HAPLN3 ICA1L IFNGR2 IL6R IP6K2 JCAD KCNK5 LIPA LPA MFGE8 MIA3 MORF4L1 MRAS MRPS6 NBEAL1 NT5C2 OSR1 PDCD11 PDGFD PHACTR1 POC1B PSMA5 PSME3IP1 PSRC1 REST SIRT2 SLC22A3 SMARCA4 SORT1 STAT2 SUSD2 TBC1D7 TCF21 TDRD10 TGFB1 TWIST1 UMPS VAMP8 ZNF318
Column: Table_4.xlsx-Summary_table-Unnamed_1; Table_4.xlsx-Sherlock-Causal_genes_identified_for_CAD_by_Sherlock
Caption: FOCUS identified 41, 73, 85, and 48 causal genes associated with CAD, respectively ( **Supplementary Table S4**)  Click here for additional data file

Genes (22): ATP2B1 ATP5MC1 CELSR2 EIF2B2 FAM117B FES FURIN GGCX ICA1L IL6R JCAD LIPA LYPD4 MORF4L1 MRAS NBEAL1 NT5C2 PHACTR1 PSRC1 SORT1 SWAP70 VAMP8
Column: Table_4.xlsx-Summary_table-Unnamed_2
Caption: FOCUS identified 41, 73, 85, and 48 causal genes associated with CAD, respectively ( **Supplementary Table S4**)  Click here for additional data file

Genes (77): ACAD10 ACAT2 ADAMTS7 ADAR AIDA ALDH2 ANKRD13B ATP5MC1 ATP8B2 BCAR1 BRAP CA7 CABP7 CARF DCTN4 DHX15 DMRTA1 DYNC1LI1 ECSIT ELMOD2 EPOR FAM177B FASTKD5 FES GAMT GGCX GPATCH4 HAUS6 HECTD4 ICA1L ICAM1 IFNA8 IL6R IREB2 JCAD KANK2 KBTBD4 KCNN3 LIPA LMOD1 LRP1 MPV17 MRAS MRPS25 NAA25 NBEAL1 NT5C2 PHACTR1 PPP1CC PRKAA2 PSRC1 RASSF4 RET RGL3 S100A1 SH2B3 SLC22A3 SLC50A1 SLC6A17 SMARCA4 SOD2 SREBF1 SRGAP3 SWAP70 TBX15 TCF21 TDRD10 TRIM46 TUBG1 UBE2Z UTP11 VAMP8 WDR12 WDR47 YIPF2 ZNF414 ZNF441
Column: Table_4.xlsx-Summary_table-Unnamed_3; Table_4.xlsx-UTMOST-Causal_genes_identified_for_CAD_by_UTMOST
Caption: FOCUS identified 41, 73, 85, and 48 causal genes associated with CAD, respectively ( **Supplementary Table S4**)  Click here for additional data file

Genes (34): ADAMTS7 AIDA ALDH2 CARF CELSR2 EDNRA FAM117B FBXL15 GGCX GUCY1A1 IDH3A IL6R JCAD KLHDC10 LDAH LIPA LPA MIF POC1B RANBP9 RET SGK1 SLC22A1 SLC2A11 SUSD2 SWAP70 TBX2 TCF21 TGOLN2 VAMP8 ZBTB7B ZEB2 ZNF440 ZNF653
Column: Table_4.xlsx-Summary_table-Unnamed_4; Table_4.xlsx-FOCUS-Causal_genes_identified_for_CAD_by_FOCUS; Table_4.xlsx-FOCUS-Unnamed_1
Caption: FOCUS identified 41, 73, 85, and 48 causal genes associated with CAD, respectively ( **Supplementary Table S4**)  Click here for additional data file

Genes (122): ABHD2 ABI3 ACAA2 ALDH2 ALS2CL AMT ARHGAP42 ARLN AS3MT ATXN2 AXL BACH1 BCAR1 BCL3 BMP1 BMPR2 C1S C3orf62 CARM1 CCDC97 CDH13 CDKN1A CDKN2B CETP COL4A1 COL4A2 COL6A3 DAG1 DNM2 FES FGD6 FHL3 FLT1 FN1 FNDC3B FURIN FZD7 GGT5 GNGT2 GUCY1A1 HBP1 HIC1 HNF1A HP HTRA1 IGF2R IL6R INKA1 ITGB5 ITIH4 KANK2 KDELR2 KLF4 KLHDC8B LAMB2 LDLR LMOD1 LPL MAP3K1 MAP3K11 MRTFA MSL2 MYH7B NAV1 NCOA6 NECTIN2 NEK9 NOS3 NPHP3 P4HA2 PALLD PARP12 PCCB PCIF1 PCNX3 PEMT PHETA1 PHOSPHO1 PLCG1 PLPP3 PLTP PPP2R3A PRKAR2A PROCR R3HDM2 RAB5C RAC1 RAI1 RAPH1 RASGEF1B RBPMS2 RELA REST RGL3 SBF2 SCARB1 SERPINA1 SERPINH1 SH2B3 SH3PXD2A SIPA1 SKI SLC22A1 SLC44A2 SMAD3 SMAD7 SPECC1L SSH2 STAG1 TNS1 TRIB1 TRPC4AP TSPAN14 UBE2Z USP4 VAMP5 VAMP8 VEGFA WBP1L WTAP ZNF335 ZNF609
Column: Table_4.xlsx-Summary_table-Unnamed_5
Caption: FOCUS identified 41, 73, 85, and 48 causal genes associated with CAD, respectively ( **Supplementary Table S4**)  Click here for additional data file

Genes (21): ATP2B1 ATP5MC1 CELSR2 EIF2B2 FAM117B FES FURIN GGCX ICA1L IL6R JCAD LIPA MORF4L1 MRAS NBEAL1 NT5C2 PHACTR1 PSRC1 SORT1 SWAP70 VAMP8
Column: Table_4.xlsx-SMR-Causal_genes_identified_for_CAD_by_SMR
Caption: FOCUS identified 41, 73, 85, and 48 causal genes associated with CAD, respectively ( **Supplementary Table S4**)  Click here for additional data file

Genes (78): ABCA1 ACP2 AGBL2 ALDH1A2 APOB BUD13 CARMIL2 CCDC92 CDK12 CELF1 CETP CSTPP1 CTCF CTRL DDB2 DNAH10 E2F4 EDC4 ELMO3 ERBB2 EXOC3L1 FADS1 FADS2 FBXL20 FEN1 FHOD1 GSDMB HERPUD1 HNF4A IKZF3 KCTD10 LCAT LPL LRP4 MACF1 MADD MIEN1 MMAB MTCH2 MYBPC3 MYO1H MYO5B MYRF NFATC3 NLRC5 NR1H3 NRN1L NUP93 NUTF2 OR4C5 OR4X1 ORMDL3 PABPC4 PGAP3 PGS1 PLA2G15 PNMT PSKH1 PSMB10 PTPRJ RAPSN RIPOR1 SIK3 SLC12A3 SLC12A4 SLC16A9 SLC39A8 SLC7A6 SLC9A5 STARD3 TCAP TMEM208 TMEM258 TRIM64C TRPS1 UBE3B ZNF335 ZPBP2
Column: Table_6.xlsx-Summary_table-Supplemental_Table_S6_Causal_genes_identified_for_HDL; Table_6.xlsx-FUMA-Causal_genes_identified_for_HDL_by_FUMA
Caption: and 71 potential candidate gene associated with HDL, LDL, TC, and TG, respectively ( **Supplementary Tables S6–9**)  Click here for additional data file

Genes (94): ACD ACP2 ADAM10 AGAP4 ALDH1A2 ANXA11 APOB APOC2 APOC4 ARHGAP1 ATP6V0D1 C18orf32 C1QTNF4 CAPG CCDC116 CCDC92 CELSR2 CETP CTSA DAGLB DDB2 DNAH10 DPEP3 DR1 DUS2 ELMO3 FADS1 FADS2 FADS3 FAM220A GSDMA GSDMB HERPUD1 IRS1 KCTD10 KLF14 LACTB LAT2 LCAT LILRA3 LILRA5 LILRB2 LIPC LPL LRRC36 MLXIPL MMAB MTCH2 MTRFR MVK MYBPC3 NEURL2 NFATC3 NLRC5 NR1H3 ORMDL3 PABPC4 PCSK7 PGAP3 PIGV PLTP POMT1 PRMT7 PSMA5 PSMC3 PSRC1 PTPRJ PWWP3B RAC1 RANBP10 RAPSN RETSAT SCARB1 SH2D6 SLC12A4 SLC12A5 SLC39A13 SLC39A8 SLC43A1 SORT1 TAGLN TCF21 TCF7L1 TGOLN2 TMEM258 TPM1 TTC39B UBASH3B UBE2L3 UGT2B4 WASHC2C YDJC ZDHHC18 ZNF664
Column: Table_6.xlsx-Summary_table-Unnamed_1; Table_6.xlsx-Sherlock-Causal_genes_identified_for_HDL_by_Sherlock
Caption: and 71 potential candidate gene associated with HDL, LDL, TC, and TG, respectively ( **Supplementary Tables S6–9**)  Click here for additional data file

Genes (27): ACP2 CCDC92 CELSR2 CSGALNACT1 DPEP3 DR1 FBXL20 GSDMB KLF14 LCAT LILRA3 LILRA5 LYPD4 MVK NFATC3 NRBF2 ORMDL3 PABPC4 PGAP3 PIGV PSRC1 PTPRJ SLC12A4 SORT1 TTC39B UBE2L3 ZDHHC18
Column: Table_6.xlsx-Summary_table-Unnamed_2
Caption: and 71 potential candidate gene associated with HDL, LDL, TC, and TG, respectively ( **Supplementary Tables S6–9**)  Click here for additional data file

Genes (134): ABCA1 ABCA8 ACAA2 ACP2 ADAM10 ADGRG1 ADGRG5 ALDH1A2 AMBRA1 ANGPTL4 AQP9 ATG13 B3GAT3 BCAM BSCL2 C16orf86 C1QTNF4 CCDC87 CCDC92 CCNB2 CDK12 CELF1 CETP CFAP53 COBLL1 COQ9 CPNE2 CSRNP3 CSTPP1 CXXC1 CYB561A3 DDB2 DGKZ DPEP2 DRC7 DUS2 DYM ERBB2 ESRP2 FADS1 FAM180B FBN3 FBXL20 FNBP4 FOXN4 FSD1L GCOM1 GIN1 GNAO1 GNMT GSDMB HARBI1 HBP1 HCAR2 HROB IER5 IFT81 INCENP INTS10 KCTD10 KIFC3 KLHL8 KMT5A LILRA3 LIPC LIPG LRP3 LRP4 LRRC3C MADD MINDY2 MMAB MT1H MT4 MTA2 MTCH2 MVK MYBPC3 MYO1H MYZAP NECTIN2 NEURL2 NFATC3 NLRC5 NR1H3 NUDT3 NUP160 OGFOD1 ORMDL3 PABPC4 PACSIN3 PGAP3 PLLP PLTP PNMT POLR2C PRMT7 PSMC3 RAB3IL1 RIPOR1 ROM1 RPL17 RSPRY1 SCARB1 SDC4 SHARPIN SIDT2 SKA1 SLC12A4 SLC15A3 SLC7A9 SMAD7 SPI1 SSH1 STARD3 TAL2 TCAP TCTN1 TMED5 TMEM223 TMEM258 TMEM38B TOP2A TPM1 TSNAXIP1 TTC39B UBE3B UNG WTIP ZNF296 ZNF341 ZNF408 ZP1 ZPBP2
Column: Table_6.xlsx-Summary_table-Unnamed_3; Table_6.xlsx-UTMOST-Causal_genes_identified_for_HDL_by_UTMOST
Caption: and 71 potential candidate gene associated with HDL, LDL, TC, and TG, respectively ( **Supplementary Tables S6–9**)  Click here for additional data file

Genes (46): ABCA1 ACP2 ADGRG1 AGBL2 ALDH1A2 APOC4 C1QTNF4 CCDC116 CETP CHRM4 CKAP5 DNAH10 ENKD1 FADS1 GRB7 HERPUD1 ICAM1 KMT5A LACTB LCAT LDAH LIPC LIPG LPL MBD1 MLXIPL MYO1E MYO1H NEURL2 NLRC5 OR13C5 PABPC4 PGAP3 PNMT PSD3 RELB SEC11C SIDT2 SLC39A13 TMEM258 TRPS1 UBE2L3 ZNF283 ZNF334 ZNF664 ZPR1
Column: Table_6.xlsx-Summary_table-Unnamed_4; Table_6.xlsx-FOCUS-Unnamed_1
Caption: and 71 potential candidate gene associated with HDL, LDL, TC, and TG, respectively ( **Supplementary Tables S6–9**)  Click here for additional data file

Genes (98): ABCA1 ABCA8 ABHD6 ACAA2 ACP2 AFF1 AMBRA1 AMFR ANGPTL4 ANGPTL8 APOA1 APOA4 APOA5 APOB APOC1 APOC3 APOC4 APOE BCL3 CD300LG CD36 CD40 CETP CLPTM1 COQ9 CPS1 CTRL DGAT2 DOCK6 DPEP2 E2F4 ESRP2 EYA3 F2 FADS1 FADS2 FHOD1 FPR3 GALNT2 GLUL GPAM GPIHBP1 GPR146 HCAR1 HERPUD1 HNF4A KMT5A LCAT LILRA3 LILRB2 LIPC LIPG LPA LPL MAFF MLXIPL MMAB MT1G MT1H MT1M MT1X MTRFR MVK MYBPC3 NAGS NECTIN2 NPEPPS NR0B2 NR1H3 NRBF2 OASL PGS1 PHAF1 PIGV PLA2G15 PLG PLTP PPY PSKH1 PTPRJ RAB11B RBPJ RELB SCARB1 SEC14L4 SIDT2 SIK3 SLC22A1 SNX13 SPI1 ST3GAL4 TECTB TMED5 TRIB1 TTC39B VEGFA XKR8 ZNF335
Column: Table_6.xlsx-Summary_table-Unnamed_5
Caption: and 71 potential candidate gene associated with HDL, LDL, TC, and TG, respectively ( **Supplementary Tables S6–9**)  Click here for additional data file

Genes (26): ACP2 CCDC92 CELSR2 CSGALNACT1 DPEP3 DR1 FBXL20 GSDMB KLF14 LCAT LILRA3 LILRA5 MVK NFATC3 NRBF2 ORMDL3 PABPC4 PGAP3 PIGV PSRC1 PTPRJ SLC12A4 SORT1 TTC39B UBE2L3 ZDHHC18
Column: Table_6.xlsx-SMR-Causal_genes_identified_for_HDL_by_SMR
Caption: and 71 potential candidate gene associated with HDL, LDL, TC, and TG, respectively ( **Supplementary Tables S6–9**)  Click here for additional data file

Genes (45): ABCA1 ACP2 ADGRG1 AGBL2 ALDH1A2 APOC4 C1QTNF4 CCDC116 CETP CHRM4 CKAP5 DNAH10 ENKD1 FADS1 GRB7 HERPUD1 ICAM1 KMT5A LACTB LCAT LDAH LIPC LIPG LPL MBD1 MLXIPL MYO1E MYO1H NEURL2 NLRC5 PABPC4 PGAP3 PNMT PSD3 RELB SEC11C SIDT2 SLC39A13 TMEM258 TRPS1 UBE2L3 ZNF283 ZNF334 ZNF664 ZPR1
Column: Table_6.xlsx-FOCUS-Causal_genes_identified_for_HDL_by_FOCUS
Caption: and 71 potential candidate gene associated with HDL, LDL, TC, and TG, respectively ( **Supplementary Tables S6–9**)  Click here for additional data file

Genes (42): AGBL2 ANKDD1B ATP2A1 BCKDK BDNF CADM1 CADM2 CELF1 CNNM2 DGKG ETV5 FAIM2 FPGT-TNNI3K FTO GBE1 GIPR GPRC5B IQCK KAT8 LMX1B MAP2K5 MC4R MTCH2 NCKAP5L NEGR1 NRXN3 NT5C2 NUP160 POC5 PRSS53 RASA2 RPGRIP1L SEC16B SH2B1 SLC39A8 SNRPD2 TFAP2B TNNI3K UPK3B ZC3H4 ZNF646 ZNF668
Column: Table_3.xlsx-Summary_table-Supplemental_Table_S3_Causal_genes_identified_for_BMI; Table_3.xlsx-FUMA-Causal_genes_identified_for_BMI_by_FUMA
Caption: from Võsa et al. (41), we identified 654 causal genes linked to BMI ( **Supplementary Table S3**)  Click here for additional data file

Paper: PMC7212438 (part 1 of 2)
